Source: Rummagene, which extracts columns of genes from supplementary tables. Genes are given as human symbols even where the study used another organism, and not in the table's order.

Genes (22): JUN, USF1, MYB, GATA1, STAT1, RUNX2, NF1, HIF1A, STAT3, ERG, NFE2, STAT5A, ATF3, CEBPA, KLF1, ZNF711, GATA2, ATF4, STAT6, SPI1, EGR1, RUNX1
Column: v1.xml-Table_1-Transcription_Factor

Paper: PMC3976649
